Paper: PMC12816179
Source: Rummagene, which extracts columns of genes from supplementary tables. Genes are given as human symbols even where the study used another organism, and not in the table's order.

Column: Table1.xlsx-Table_S2-Unnamed_1
Genes (30): CD2, CD3D, CD3E, CD3G, CD69, CXCR4, IL32, NCOR2, PTPRC, RPL10, RPL13, RPL13A, RPL23A, RPL28, RPL30, RPL41, RPLP1, RPLP2, RPS12, RPS14, RPS15A, RPS18, RPS2, RPS21, RPS25, RPS27, RPS27A, RPS29, RPS3, ZFP36L2

Column: Table1.xlsx-Table_S2-Unnamed_2
Genes (30): ACP5, ALOX5AP, APOC1, APOE, C1QA, C1QB, CD68, CD74, CSTB, CTSB, CTSD, FBP1, FTH1, FTL, GPNMB, GRN, HLA-DPA1, HLA-DQA1, HLA-DRA, HLA-DRB1, HLA-DRB5, INHBA, LYZ, MARCO, MRC1, MS4A7, MSR1, OLR1, PSAP, S100A11

Column: Table1.xlsx-Table_S2-Unnamed_3
Genes (29): ACTB, AIF1, C5AR1, CD74, CLEC7A, COTL1, CST3, CTSS, FCER1G, FCN1, FGL2, FTH1, HLA-DPA1, HLA-DRA, IL1B, LST1, LYZ, MNDA, MS4A6A, NAMPT, PLAUR, PSAP, S100A8, S100A9, SAT1, SOD2, SRGN, TYMP, TYROBP

Column: Table1.xlsx-Table_S2-Unnamed_4
Genes (29): ABHD17A, ARL4C, B2M, CCL4, CCL5, CD247, CD7, CST7, CTSW, EFHD2, FCGR3A, FGFBP2, GNLY, GZMA, GZMB, GZMH, GZMM, HLA-B, HLA-E, KLRB1, KLRD1, KLRF1, NKG7, PFN1, PLAC8, PRF1, PYHIN1, RUNX3, SPON2

Column: Table1.xlsx-Table_S2-Unnamed_5
Genes (30): A2M, APP, AQP1, ARHGAP29, CALCRL, CAV1, CLEC14A, EGFL7, EMCN, ENG, EPAS1, GNG11, HLA-E, HYAL2, ID1, IFI27, IFITM3, IGFBP4, IGFBP7, NPDC1, PECAM1, RAMP2, RNASE1, SPARC, SPARCL1, SPTBN1, TCF4, TIMP3, TM4SF1, VWF

Column: Table1.xlsx-Table_S2-Unnamed_6
Genes (29): BEX1, BEX2, BEX3, CAMK2N1, CD24, CHGA, CHGB, CKB, CPE, DIRAS3, DNAJC12, EPCAM, HSPB1, MAP1B, MT1E, PCSK1N, PEG10, PRDX2, RHOBTB3, SCG2, SCG3, SCG5, SCGN, SEC11C, SEZ6L2, SPINT2, STMN1, TPH1, UCHL1

Column: Table1.xlsx-Table_S2-Unnamed_7
Genes (29): AQP4, CLDN18, CYB5A, DHCR24, ELF3, FOLR1, FXYD3, GPRC5A, HOPX, KRT18, KRT19, KRT7, KRT8, LMO7, MAL2, MGST1, MUC1, NAPSA, NEDD4L, RNASE1, SDC4, SELENBP1, SFTA2, SFTPB, SFTPD, SLC34A2, SLPI, SUSD2, WFDC2

Column: Table1.xlsx-Table_S2-Unnamed_8
Genes (29): A2M, ACTA2, ADIRF, BGN, C11orf96, CALD1, CAV1, COL18A1, COXFA4L2, DSTN, ID3, IGFBP7, LHFPL6, MCAM, MFGE8, MGP, MYL9, NOTCH3, NR2F2, PDGFRB, PLAC9, RGS5, SOD3, SPARC, SPARCL1, TAGLN, TBX2, TPM1, TPM2

Column: Table1.xlsx-Table_S2-Unnamed_9
Genes (30): AEBP1, BGN, C1R, C1S, CALD1, CCDC80, CFH, COL1A1, COL1A2, COL3A1, COL6A1, COL6A2, COL6A3, DCN, FBLN1, FSTL1, IFITM3, IGFBP7, LTBP4, LUM, MGP, PLAC9, PMP22, PRRX1, RARRES2, SERPING1, SPARC, SPARCL1, TIMP1, TIMP3

Column: Table1.xlsx-Table_S2-Unnamed_10
Genes (28): BANK1, BCL11A, CD37, CD79A, CD83, EEF1B2, EZR, HERPUD1, JCHAIN, LTB, MEF2C, MS4A1, RPL11, RPL13, RPL13A, RPL18, RPL18A, RPL19, RPL21, RPL37, RPLP1, RPS11, RPS18, RPS23, RPS3A, RPS5, RPS6, RPS8

Column: Table1.xlsx-Table_S2-Unnamed_11
Genes (30): ANXA1, CD69, CPA3, EEF1A1, FOSB, GATA2, H3-3B, HDC, HPGD, HPGDS, IL33R, KIT, LAPTM4A, LTC4S, MS4A2, NFKBIA, NFKBIZ, PTGS2, PTMA, RGS13, RHEX, RPL11, RPL34, SAMSN1, SLC18A2, SRGN, TPSAB1, TPSB2, VIM, VWA5A

Column: Table1.xlsx-Table_S2-Unnamed_12
Genes (30): AGR2, AGR3, CAPS, CAPSL, CCDC170, CETN2, CFAP144, CFAP276, CFAP53, CFAP90, CIMAP1B, CIMAP3, CIMIP1, DYNLRB2, ELF3, FXYD3, GSTP1, HOATZ, LRRIQ1, MORN2, PIERCE1, PRDX5, RSPH1, SMIM22, SNTN, SPMIP6, TMC5, TMEM190, TPPP3, TSPAN1

Column: Table1.xlsx-Table_S2-Unnamed_13
Genes (30): ADIRF, AKAP12, APP, CALD1, CAV1, CAVIN2, CCL21, CD59, CLDN5, CLU, CNN3, ECSCR, EGFL7, GNG11, IFITM3, IGFBP4, IGFBP7, LAMA4, LMO2, MARCKS, MMRN1, NR2F2, NRP2, PPFIBP1, PROX1, RAMP2, SPTBN1, TFF3, TFPI, TIMP3

Column: Table1.xlsx-Table_S3-Table_S3_Module_genes
Genes (79): AGR2, ALDH1A3, ANPEP, BHLHE40, BPIFB1, BST2, C3, CA12, CASP10, CDC42EP5, CHST15, CLCF1, CMTM7, COXFA4L3, CP, CRACR2B, CTSC, CTSE, CXCL1, CXCL3, CXCL5, CXCL6, CXCL8, DHRS9, EPHA2, FOXQ1, GGT5, GSTA1, ICAM4, IL1R1, KLK10, KRT15, KRT17, KRT6B, LCN2, LOX, LTF, LYN, LYPD2, MET, MMP7, MUC4, MUC5AC, MUC5B, NIBAN1, OSBPL3, PAG1, PIGR, PLAU, PLAUR, PLEKHS1, PRICKLE1, PRSS23, QSOX1, RAB27B, RARRES1, RASSF9, RHOD, S100A2, S100P, SAA1, SAA2, SCGB1A1, SCGB3A1, SCGB3A2, SEMA3C, SERINC2, SERPINB3, SERPINB4, SLC4A4, SLC5A5, SLC6A6, SLPI, SPDEF, TCIRG1, TGM2, TMPRSS4, TNC, TNFSF10

Column: Table1.xlsx-Table_S3-Unnamed_1
Genes (17): ANKRD7, ARPC5L, C19orf81, CENPH, CNFN, KCNIP3, KHDC1, MYL6B, MZT2A, NBDY, NDUFAF8, NPPB, PAGE2B, SCOC, TEX29, TMSB15A, TRDN

Column: Table1.xlsx-Table_S3-Unnamed_2
Genes (54): ADH5, ANKRD40, ANKS3, ANO9, ARHGEF10, B3GALNT1, BANK1, BCL3, BDNF, CAMK2G, CCDC50, CFL2, COMMD2, CRK, CTDSP2, EPB41L1, GALM, GALNT18, GPBP1L1, IGF1R, INTS6, IRF2, KANSL1L, KMT5A, LENG8, LPIN1, MAPK15, MBOAT2, MICAL1, NRBP2, PARP8, PAX8, PLAG1, PLOD2, PM20D2, RBM6, RPIA, SACM1L, SH3BP5, SKAP2, SLAIN1, SLC20A1, SLC25A29, SMURF1, SNX1, SRGAP2B, STX7, SUSD6, TMEM144, TMEM87A, TSC22D3, VASP, ZBTB18, ZNF493

Column: Table1.xlsx-Table_S3-Unnamed_3
Genes (35): ASPM, CDC45, CDKN3, CENPK, CENPM, CENPU, CENPW, CHAF1A, DTYMK, E2F1, EHBP1L1, FAM111B, GAD2, GGCT, GGH, H2AC11, HELLS, HERC5, ITGB3BP, LGALS1, MCM7, NUSAP1, ORC6, PBK, PCLAF, PKMYT1, PSMC3IP, PTTG1, RAD51AP1, RMI2, SPAG5, TOP2A, TYMS, ZNF367, ZWINT
